Paper: PMC8642961
Source: Rummagene, which extracts columns of genes from supplementary tables. Genes are given as human symbols even where the study used another organism, and not in the table's order.

Column: 13046_2021_2193_MOESM2_ESM.docx-0-Target_Gene
Caption: been tested on ongoing preclinicalstudies to unravel the efficacy of sncRNAs-based therapeutics (Supplemental Table **1**)  Additional file 2: Supplemental Table 1. sncRNAs in prostate cancer preclinical trials
Genes (8): EGR1, SMAD7, USP9X, RPL19, VEGFA, AR, ADAM17, HSPA5

Column: 13046_2021_Article_2193.nxml--Target
Caption: of sncRNAs analysed as therapeutics, only 3 miRNAs (Table 1) and 10 siRNAs (Table **2**)  siRNAs in cancer therapeuticsPKN3KRASKrasG12D mutationPLK1AR V7 variantEphA2BCL2L12VEGF and KSPRRM2MYC
Genes (6): BCL2L12, PKN3, KRAS, PLK1, RRM2, MYC
